Paper: PMC13737159
Source: Rummagene, which extracts columns of genes from supplementary tables. Genes are given as human symbols even where the study used another organism, and not in the table's order.

Column: 41746_2026_2943_MOESM1_ESM.pdf-19-Gene
Genes (17): SRP9, ATRNL1, TRIM24, PSMB11, MIGA2, OPCML, DISP2, CTNNA2, ZFP69, PRPF8, EIF2B1, NRROS, IFNA10, SEMA4C, ARHGAP23, ZNF853, ABRAXAS2
